Paper: PMC11131323
Source: Rummagene, which extracts columns of genes from supplementary tables. Genes are given as human symbols even where the study used another organism, and not in the table's order.

Column: 12864_2024_10339_MOESM4_ESM.xlsx-fst_xpclr_geneid-Unnamed_1
Genes (358): ABCA13 ABHD18 ACP2 ACTR3B ADAMTS12 ADAMTS6 ADCY5 ADGRV1 AGA AGTPBP1 AHCY AK7 ALDH6A1 ALG12 ANGPT2 ANKRD28 ANKRD55 ARB2A ARHGAP42 ARHGEF9 ARL15 ARSB ARTN ARV1 ASCC3 ASIP ATF7IP ATG2B ATOSB ATP9A B3GALT6 BABAM2 BBOF1 BCL11A BCL6 BDKRB1 BDKRB2 BICC1 BMP2 BNC2 BRD1 BRD10 C1QTNF12 C2CD5 C9 CASP8AP2 CCAR1 CCDC171 CCDC30 CCDC88C CCNO CD274 CDC20 CDH6 CENPK CETN3 CFAP144 CFAP54 CFAP57 CFAP61 CHCHD7 CHD1 CHKA CHRNA9 CILK1 CINP CLSTN2 CMYA5 CNTFR CNTLN COQ6 CPLANE1 CRELD2 CRNKL1 CTIF CWC27 DAB2 DDX4 DEGS2 DGLUCY DHX29 DIMT1 DIPK2A DMGDH DMXL1 DNA2 DYM DYNLT1 DYNLT2 EBNA1BP2 EGFLAM EIF2S2 ELOVL1 EML1 ENC1 ENTPD5 EPB41L4A ERBB4 ERBIN ERICH5 ERMP1 ESM1 EVL FAM110B FAM13C FAM169A FAM53A FAM89A FANCC FGF12 FHIP1A FHOD3 FYB1 GABBR2 GAS1 GCNT4 GFM2 GLDC GLI2 GLRX5 GMNC GOLM1 GPBP1 GPR68 GRID1 GSKIP GUCY2C HACD2 HEATR5B HEBP2 HEXB HLCS HNRNPH3 HNRNPK HS6ST1 HSPA4L HSPB3 IFT56 IL11RA IL31RA IL6ST INCENP INSM1 INTU IPO11 IPO13 ISCA1 ITGA8 ITM2B JAK2 KDM4C KIF2A KLF9 KMT5B LAMC1 LARP6 LHFPL2 LHFPL3 LIN52 LPP LRRC49 LRRC4C LRRC70 LYSMD3 MAN2A1 MAPDA MAST4 MATN2 MATN4 MB21D2 MBLAC2 MCIDAS MCPH1 MCTP2 MDN1 MED13L MED4 METTL14 MFSD8 MIER3 MINDY3 MLANA MOK MPL MRPS27 MTREX MTX3 MYLK NAA35 NDUFAF2 NDUFS4 NEIL3 NLN NPL NPR3 NR1H3 NR5A2 NRG1 NSA2 NTRK2 NUB1 NUDCD1 NUDT15 NUP155 OLFM3 OLFM4 OPRK1 OSMR OSTN PAPOLA PAPOLG PBLD PCDH10 PCNX1 PDIA5 PENK PEX13 PHC2 PHF10 PHYHIPL PIF1 PIGP PIK3R1 PLAG1 PLAGL1 PLBD1 PLCB4 PLGRKT PLK4 PLPP1 POLR3G POP1 PPCS PPIH PPWD1 PRL PTCD2 PTCH1 PTGER4 PUM1 PUS10 RALGAPA2 RBPJL RC3H1 REL RGS7BP RHOH RIC1 RICTOR RIDA RIPPLY3 RMDN2 RMI1 RNF180 RNH1 RP1 RPL30 RPRD1A RPS6KA5 RSPH3 RUFY2 RXFP3 SALL4 SANBR SCAMP1 SCNN1D SDC3 SDF4 SDR16C5 SEC22A SERINC5 SERPINC1 SGTB SH3D19 SHLD3 SIM1 SIM2 SIPA1L1 SLC1A3 SLC25A16 SLC28A3 SLC2A1 SLC38A9 SLC9A9 SMAD7 SMIM15 SNX18 SREK1IP1 SS18 SSBP2 SST ST3GAL3 ST6GALNAC3 ST6GALNAC5 ST8SIA1 STRN SUB1 SUCLA2 SYNE3 TAF1B TAF4B TAGAP TARS1 TARS3 TECPR2 TENT2 TENT5A TET1 THBS4 TIE1 TJP1 TM2D3 TMEM125 TMEM14A TMEM181 TNFAIP8 TNPO1 TOX2 TP63 TRABD2B TRAPPC13 TRHR TRIM23 TRIM67 TRPC6 TRPM3 TTC13 TTC3 TTC7B TULP4 TUT7 UBE2J2 UHRF2 UNC13B UPP1 USP34 VIT VPS51 WAPL WDFY3 WDR20 WDR27 WDR70 WDR86 WWOX XKR4 XYLB YWHAQ YY1 ZBED4 ZBTB37 ZFR ZMYND12 ZNF362 ZNF366 ZNF608 ZNF839 ZSWIM6
